Paper: PMC10121712 (part 16 of 38)
Source: Rummagene, which extracts columns of genes from supplementary tables. Genes are given as human symbols even where the study used another organism, and not in the table's order.

Column: 41467_2023_37437_MOESM11_ESM.xlsx-Microglia_4_8-Unnamed_0
Caption: compared to all other cell states in the same cell type (Supplementary Datasets 7, **8**)  Supplementary Dataset 8
Genes (618): AADAT ABCA2 ABCA8 ABTB2 ACADSB ACVR1C ADAM12 ADAM22 ADARB2 ADCY5 ADGRB3 ADGRL3 ADIPOR2 ADSS2 AGAP1 AIF1L AK5 AKAP11 AKAP6 ALDH3A2 AMER2 ANK2 ANK3 ANKRD18A ANKS1B ANLN ANO4 AOPEP APBB2 APLP1 APOLD1 ARAP2 ARFGEF3 ARHGAP23 ARHGAP26 ARPP21 ASAP2 ASB1 ASL ASPA ASXL3 ATG2B ATG4C ATL1 ATP10B ATP6V1D ATP8A1 ATP9A B3GAT1 BBS2 BBS9 BBX BCAR1 BCAS1 BOK BRMS1L BTBD8 C10orf90 C12orf76 C14orf132 C21orf91 CABYR CACNA2D1 CACNG7 CADM1 CADM2 CALD1 CALN1 CARNS1 CASKIN2 CBR1 CBX4 CCDC200 CCDC88A CCP110 CD22 CD55 CD9 CDC14B CDC42BPA CDH13 CDH19 CDH2 CDH20 CDK18 CDK19 CDKL1 CDKN1C CELF2 CEP97 CERCAM CFL2 CHD5 CHST3 CILK1 CLASP2 CLCN4 CLDND1 CLIP4 CLMN CLNS1A CNDP1 CNKSR3 CNP CNTN2 CNTNAP2 CNTNAP4 COBL COL16A1 COL4A5 COLGALT2 CORO2B CPEB1 CPOX CPQ CRB1 CREB5 CRPPA CRTAC1 CRYAB CSMD2 CSMD3 CSRP1 CTNNA2 CTNNA3 CTNND2 CTTN CUEDC1 CXXC4 CYP2J2 CYP7B1 DAAM2 DACT3 DAPK2 DGKI DIP2C DIXDC1 DLC1 DLG1 DLG2 DMD DNAH12 DNAJC6 DNER DNM3 DOCK1 DOCK5 DOCK9 DOHH DPP6 DPYSL5 DRG1 DSCAML1 DSEL DST DYNC1I1 DYNLRB1 DYSF EBF4 ECHS1 EDIL3 EFHD1 EFR3B EIF2S3B ELAPOR1 ELAPOR2 ELAVL3 ELOVL7 ENAH ENOX1 ENPP2 EPN2 ERBB3 ERBB4 ERBIN ERMN ESRRG EVA1C EXOC6B FA2H FAM107B FAM124A FAM13C FAM171A1 FAM222A FAN1 FAT1 FAT4 FAXDC2 FBXL7 FBXO2 FBXO27 FBXO32 FBXO45 FERMT2 FEZ1 FGF1 FGFR2 FIGN FOLH1 FRMD5 FRYL FSTL3 FTCDNL1 FUT9 GALK2 GALNT13 GAS2 GDAP1 GNAI1 GNAO1 GOLGA7 GPC5 GPM6B GPR37 GPRC5B GRB10 GREB1L GREM1 GRIA2 GRIA4 GRID1 GRIK4 GRM3 GRM7 HAPLN2 HECW2 HEPACAM HHIP HIP1 HIP1R HIPK2 HS1BP3 HS3ST5 HSD11B1 HSPA12A HTATIP2 ICA1L IFI27L2 IFIT5 IFT88 IGF1R IGSF11 IL1RAPL1 INPP1 INSYN2A INSYN2B INVS IRAK1 IRF2BP1 IRF3 ITGA2 ITGB8 JAKMIP2 JAKMIP3 KANK1 KCNH8 KCNIP3 KCNJ10 KCNJ2 KCNK1 KCTD3 KCTD8 KIAA0586 KIAA0930 KIAA1755 KIF13B KIF1B KIF3A KIF5C KIF6 KIRREL3 KLF15 KLHL21 KLHL3 KLHL32 KLHL4 KNOP1 LAMP2 LANCL1 LARP6 LAYN LDLRAD3 LIFR LIMCH1 LIPA LMTK1 LPGAT1 LRP1B LRP2 LRP4 LRRC1 LRRC7 LRRTM3 LSAMP LSS MAG MAGI2 MAL MAN2A1 MANBA MAP1A MAP1LC3A MAP4K5 MAP7 MAPK6 MAPT MARCHF1 MAST4 MAT2A MATN2 MDGA2 MDN1 MEGF10 MEGF11 MEIS2 MFAP3L MICAL3 MID1IP1 MKRN3 MLLT3 MND1 MOBP MOG MORC4 MOSPD2 MPDZ MRPL17 MRPL43 MTARC1 MTLN MTMR2 MTMR7 MXI1 MYO1D MYO6 MYRF NABP2 NALCN NAV2 NCAM1 NCAM2 NCKAP5 NDFIP2 NDRG1 NDRG2 NECAB1 NECTIN1 NEO1 NFASC NFIB NFIX NGDN NINJ2 NKAIN1 NKAIN2 NKX6-2 NLGN1 NOP56 NOVA1 NPAS3 NPTX2 NR2F6 NRF1 NRXN3 NTM NTRK2 NXPE3 OMG OPALIN OSBP2 OSBPL3 OSBPL9 OTUD7A OTUD7B PAIP2B PAK5 PALM2AKAP2 PAQR4 PCDH10 PCDH17 PCDH9 PCGF5 PCSK6 PCYT1B PDE1C PDE4B PDIA2 PDZD2 PEX5L PGBD5 PHACTR3 PHGDH PHLDB1 PHLPP1 PHYHIPL PIEZO2 PIGT PIP4K2A PKD1 PKP4 PLAAT3 PLCL1 PLD1 PLD5 PLEKHB1 PLEKHG3 PLEKHH1 PLLP PLP1 PLPP2 PLPPR1 POLR2F POU3F3 PPFIA2 PPM1E PPM1H PPP1R16B PPP1R9A PPP2R1B PPP2R2A PPP2R2B PPP2R2C PREX2 PRIMA1 PRKAG2 PRKD1 PRMT2IP PRPF31 PRR5L PRUNE2 PTPN13 PTPN21 PTPRD PTPRK PTPRS PTPRZ1 PXK QDPR QKI QTRT1 RAB11FIP4 RAB30 RAB39B RAB3IP RAB40B RALGDS RALGPS1 RAPGEF3 RAPGEF5 RASGEF1B RBFOX2 RBM28 RCAN2 RCN2 RELN RETREG1 RFFL RFTN2 RGN RHOBTB1 RHOU RIMOC1 RMND5A RNF144A RNF220 RNH1 ROBO1 ROR1 RPS6KA5 RUSF1 RYBP SASH1 SCD5 SCOC SCRIB SDCBP2 SEC14L5 SEC22C SELENOW SEMA3C SEMA5A SEMA6A SEPTIN4 SEPTIN7 SEPTIN8 SFR1 SGCD SGIP1 SGK1 SH3D19 SH3GL3 SH3TC2 SHANK3 SHC4 SHISA4 SHROOM1 SHROOM4 SIK3 SIRT2 SLAIN1 SLC12A2 SLC22A15 SLC24A2 SLC31A2 SLC38A1 SLC38A2 SLC39A11 SLC41A3 SLC44A1 SLC45A3 SLC48A1 SLC5A11 SLC6A1 SLC6A15 SLC7A14 SLCO1A2 SLCO3A1 SMIM29 SOBP SOX10 SOX2 SOX8 SPOCK1 SPOCK3 SPTBN1 SRCIN1 SS18L2 SSNA1 SSRP1 ST18 ST6GAL1 STK39 STMN1 STOML2 STXBP6 SUN2 SVEP1 SVIP SYNJ2 SYT11 SYT9 TAFA4 TAFA5 TAMM41 TANGO6 TARS3 TATDN3 TCEAL4 TCEAL7 TCP11L2 TECPR2 TF THAP3 THBS2 THNSL2 THRA TJP1 TLE4 TLL2 TMC7 TMCC2 TMEFF2 TMEM132C TMEM144 TMEM201 TMEM235 TMEM38B TMTC2 TNRC6C TOB1 TPPP TRIM2 TRIM9 TRPC5 TSPAN5 TTBK1 TTLL7 TTYH2 TUBA1A TUBB4B TYRO3 U2SURP UBIAD1 UBR3 UBTF UCN UGT8 UNC5C USP31 USP47 USP54 VPS72 VRK2 VWA1 VXN WDPCP WDR59 WHRN YWHAQ ZC3H3 ZCCHC24 ZDHHC11B ZDHHC20 ZDHHC9 ZFHX4 ZFTRAF1 ZHX2 ZNF146 ZNF365 ZNF462 ZNF483 ZNF514 ZNF521 ZNF536 ZNF704 ZNF98 ZSCAN31

Column: 41467_2023_37437_MOESM11_ESM.xlsx-Microglia_4_all-Unnamed_0
Caption: compared to all other cell states in the same cell type (Supplementary Datasets 7, **8**)  Supplementary Dataset 8
Genes (1883): ABCA2 ABCA8 ABCB1 ABCB9 ABHD12 ABHD18 ABHD3 ABI1 ABI2 ABLIM2 ACBD6 ACER2 ACER3 ACIN1 ACSM3 ACSM5 ACSS1 ACTR3B ACTR3C ADA2 ADAM22 ADAM23 ADAM32 ADAMTS15 ADAMTS19 ADARB2 ADCK1 ADCY1 ADCY5 ADCY7 ADGRB3 ADGRF3 ADGRL1 ADGRL3 ADNP2 ADPRS AEBP1 AEN AFF1 AFF3 AFG3L2 AFMID AGAP1 AGBL4 AGL AGO4 AGTPBP1 AHCTF1 AHCYL2 AIDA AIMP2 AK5 AK6 AKAP17A AKAP6 AKAP7 AKNA AKR1A1 ALG1L2 ALOX5 AMER2 AMN1 ANAPC16 ANGEL1 ANK2 ANK3 ANKAR ANKDD1B ANKMY2 ANKRD13A ANKRD13C ANKRD18A ANKRD27 ANKRD28 ANKRD33B ANKRD42 ANKS1B ANLN ANO4 ANOS1 ANTXR1 ANXA4 AOPEP AP1B1 AP4B1 AP5M1 APBA1 APBA3 APBB1 APBB2 APEX1 APH1B APLP1 APOL3 APPL1 ARAP1 ARAP3 ARFGEF3 ARHGAP21 ARHGAP30 ARHGAP31 ARHGAP35 ARHGEF10L ARHGEF12 ARHGEF17 ARHGEF3 ARHGEF33 ARHGEF9 ARID1B ARL11 ARL14EP ARL5B ARL6IP6 ARL8B ARL9 ARMC10 ARMCX4 ARNT2 ARPC1B ARPP21 ARRB2 ARRDC5 ARSB ARSD ARSG ASB13 ASH2L ASIC2 ASL ASNSD1 ASPA ASTN2 ASXL3 ATF2 ATF7IP ATG5 ATP1B1 ATP1B2 ATP2B1 ATP2B2 ATP2C1 ATP5F1B ATP5PB ATP6V0A1 ATP6V1D ATP6V1G1 ATP8A1 ATP8A2 ATP9B ATPSCKMT ATRNL1 AXL AZIN1 B3GALNT1 B3GLCT B3GNT2 B3GNT5 B4GALNT3 BACE2 BACH2 BAG3 BANF1 BANP BAX BAZ2A BBS7 BCAR3 BCAS1 BCAS2 BCL10 BCORL1 BDH1 BEAN1 BICRAL BID BLTP1 BMERB1 BMP2K BMPR1A BMS1 BNIPL BPHL BRAF BRCA2 BRMS1L BRWD3 BST2 BTBD1 BTBD8 BTBD9 BTN3A1 C10orf90 C1RL C2 C3orf70 C5AR2 C9orf40 CABP4 CACFD1 CACNA1B CACNA1C CACNA1E CACNA2D1 CACNA2D3 CADM1 CADM2 CADPS2 CALCOCO2 CALCRL CALD1 CAMK2A CAMKK1 CAMKK2 CAMSAP1 CAPZA1 CARMIL1 CARNS1 CARS2 CASP1 CASP7 CBLB CBLN2 CC2D2B CCDC117 CCDC12 CCDC146 CCDC40 CCDC50 CCDC62 CCDC81 CCDC93 CCM2 CCNA2 CCND2 CCNI CCNJ CCP110 CCSER1 CCT2 CCT6A CCT8 CD22 CD226 CD2AP CD2BP2 CD300A CD44 CD55 CD83 CD84 CD9 CD99L2 CDC14A CDC42BPA CDC42SE1 CDH12 CDH13 CDH18 CDH20 CDH8 CDKN2C CDPF1 CEACAM1 CEACAM21 CEBPD CEL CELF4 CEP63 CEP68 CERCAM CERK CERS6 CES4A CFAP36 CFAP70 CFAP97 CFLAR CGAS CHD3 CHKA CHN1 CHORDC1 CHRNA5 CHST12 CHST15 CIRBP CISD3 CKAP5 CKS1B CLASP1 CLASP2 CLDN12 CLDN15 CLEC17A CLEC7A CLIC2 CLIP2 CLIP3 CLIP4 CLK1 CLK3 CLMN CLOCK CLSTN1 CLTC CLYBL CMKLR1 CMYA5 CNDP1 CNIH3 CNKSR2 CNOT2 CNOT6L CNP CNTN1 CNTN2 CNTN4 CNTN5 CNTNAP2 CNTNAP4 CNTNAP5 COA1 COBL COBLL1 COG5 COL23A1 COL25A1 COL27A1 COL4A5 COL9A2 COLGALT2 COPA COQ2 COQ8B CORIN CORO1C COTL1 CPAMD8 CPED1 CPNE1 CPQ CREB3L2 CREG1 CREG2 CRLF1 CRMP1 CRPPA CRYAB CRYL1 CRYZ CSF3R CSMD1 CSMD3 CSRP1 CSTF3 CTCF CTNNA2 CTNNA3 CTNND2 CTR9 CTSF CTSH CTSK CTSO CTSZ CUEDC1 CWF19L2 CYB5D2 CYB5R1 CYP1B1 CYP7B1 CYRIB CYSLTR1 D2HGDH DAB1 DCAF4L1 DCAF5 DCAF6 DCDC1 DCLK1 DCLRE1B DCP1B DDB2 DDHD2 DDI2 DDR1 DDR2 DDX24 DDX27 DDX5 DEDD2 DEK DENND11 DENND1A DENND2A DENND2B DENND4A DENND6A DERA DEXI DFFA DGKD DGKE DGKI DGKZ DHDDS DHX30 DIP2C DIPK2A DISC1 DKK3 DLC1 DLG2 DLGAP1 DLGAP2 DMD DNAAF9 DNAJA1 DNAJB1 DNAJC13 DNAJC17 DNAJC18 DNAJC2 DNAJC6 DNAJC7 DNAJC9 DNER DNM1 DNM3 DNTTIP2 DOCK1 DOCK5 DOCK9 DOK2 DOP1B DPH6 DPP10 DPP6 DPYSL2 DPYSL5 DRC2 DSC2 DSCAML1 DST DTD1 DTNB DTX4 DUS2 DUSP2 DUSP26 DUT DYNC1I1 DYNC1LI1 DYRK1A E2F4 ECT2 EDA2R EDEM3 EDIL3 EEA1 EEF2K EFCAB13 EFCAB7 EFEMP1 EFHC1 EGR1 EHMT2 EI24 EID1 ELAVL4 ELK1 ELL2 ELMO3 ELOVL5 ELOVL6 ELP4 ELP6 EML6 ENGASE ENO4 ENOPH1 ENOX1 ENOX2 ENPP2 ENTPD1 EPHA5 EPHA6 EPM2A EPN2 EPS15 ERBB4 ERC1 ERCC1 ERICH3 ERMAP ERMARD ERMN ESRRG ETFA ETNK1 ETS2 EVA1C EWSR1 EXD3 EXOC3 EXOC6 EXT1 EYA3 FA2H FAAP20 FADS1 FADS2 FAIM2 FAM114A1 FAM120B FAM124A FAM13C FAM151B FAM171A1 FAM174A FAM199X FAM216A FAM227A FAM228B FAM47E FAM78A FANK1 FARP2 FASTK FBXL13 FBXL14 FBXL15 FBXL7 FBXO11 FBXO2 FCGR2A FCGR3A FCHO1 FCHSD1 FDX1 FER FEZ1 FEZ2 FFAR4 FGD2 FGF1 FGF12 FGF14 FGF20 FGFR1 FGFR2 FGL2 FHOD3 FICD FKBP4 FKTN FLOT2 FLVCR1 FLYWCH1 FMO5 FNBP4 FOLH1 FOXP2 FPR3 FRMD4B FRMD5 FRMPD4 FTCDNL1 FUBP1 FUCA2 FUS FUT9 FXR1 FXYD7 G3BP1 GAB2 GAB3 GABBR2 GABPB1 GABRB1 GABRB2 GAD1 GAGE10 GALNT1 GALNT11 GALNT6 GALNTL6 GAMT GAS7 GATAD2B GATM GBP3 GCC1 GCNT2 GDAP1 GDPD1 GEM GFM2 GFRA2 GGNBP2 GID8 GIMAP4 GIMAP7 GIPC2 GKAP1 GLIS1 GLRB GLS GMFG GNA15 GNAI1 GNAL GNAO1 GNAQ GNAS GNB1L GNG5 GNPDA1 GNPTAB GOLGA6L9 GOT1 GPBP1 GPD2 GPHRA GPM6A GPM6B GPN1 GPR132 GPR137 GPR160 GPR180 GPR35 GPR37 GPR82 GPRASP1 GPRASP3 GPRC5B GPRC5C GPSM2 GREB1L GRIA1 GRIA2 GRIA3 GRIA4 GRID1 GRIK1 GRIK2 GRIN2A GRIN2B GRK2 GRK6 GRM3 GRM5 GRM7 GSAP GSTA4 GSTM3 GSTM4 GTF3C3 GUCY1A1 GUCY1A2 GUSB GYS2 H2AC6 H2BC18 H2BC21 H2BC5 HAMP HAPLN2 HAVCR2 HCN1 HDAC7 HDGF HDHD3 HDIP1 HDX HEATR3 HEBP2 HECTD1 HECW2 HEPN1 HERC1 HERC4 HGSNAT HHIP HIBCH HIF1AN HIKESHI HIP1 HIP1R HIPK2 HK1 HLA-DMB HLA-DPB1 HLA-DQA1 HMGN2 HMGN3 HMGXB4 HMOX1 HMOX2 HNRNPA1L3 HNRNPA2B1 HNRNPF HNRNPK HPRT1 HPS1 HPSE HS2ST1 HS3ST1 HS3ST5 HS6ST3 HSBP1 HSD17B7 HSDL2 HSP90AA1 HSP90AB1 HSPA12A HSPA1A HSPA1B HSPA1L HSPA6 HSPA8 HSPA9 HSPB1 HSPE1 HSPH1 HTATIP2 HTR2A HTRA1 HUNK HYAL2 IBTK ICA1 ICA1L ID2 ID3 IDH1 IDH2 IER3 IER5 IFFO1 IFIT5 IFT122 IGF1R IGSF10 IGSF11 IGSF21 IGSF8 IK IKZF2 IL10RB IL12RB2 IL18BP IL1RAPL1 IL1RAPL2 ILRUN IMMP1L IMPA2 INO80D INPP4B INPP5F INSYN2B INTS10 IQCN IQSEC2 ISY1-RAB43 ISYNA1 ITGA1 ITGA10 ITGA2 ITGAX ITGB1 ITGB1BP1 ITGB3BP ITGB8 ITSN2 IVD JADE1 JAK2 JAKMIP2 JAKMIP3 JMJD6 JPH1 JTB KALRN KAT2A KAT6B KATNA1 KATNAL2 KAZN KCNC2 KCNH5 KCNH7 KCNH8 KCNIP4 KCNJ14 KCNK13 KCNQ5 KCNT2 KCTD16 KCTD3 KCTD5 KCTD8 KDM1B KDM4C KDM5A KHDRBS1 KIAA0319L KIAA0930 KIAA1614 KIAA1755 KIF13B KIF1B KIF1C KIF21A KIF21B KIF2A KIF3C KIF5A KIF5C KIF6 KIRREL3 KLF13 KLF3 KLF6 KLF9 KLHDC1 KLHL25 KLHL28 KLHL32 KLHL4 KLHL5 KLRG1 KMT2E KMT5B KPNA5 KPTN KRIT1 KSR2 KTN1 L3MBTL4 LAMA5 LAMTOR1 LANCL1 LAP3 LARP4 LARP6 LASP1 LAT2 LCP1 LDAF1 LDB2 LDLRAD3 LETMD1 LGI3 LIFR LIMCH1 LINGO2 LIPA LIPC LIPE LMAN2L LMBR1L LMO3 LOXL3 LPAR2 LPCAT3 LPIN2 LRCH1 LRFN5 LRIF1 LRIG1 LRP1B LRP2 LRPPRC LRRC1 LRRC17 LRRC28 LRRC4 LRRC4B LRRC4C LRRC61 LRRC7 LRRTM3 LRRTM4 LSAMP LST1 LTBR LTC4S M1AP MACIR MACO1 MACROH2A1 MAG MAGEF1 MAGI1 MAGI2 MAL MAMDC2 MAN1B1 MAN2A1 MAP1A MAP1B MAP2 MAP2K1 MAP2K5 MAP3K14 MAP3K21 MAP3K3 MAP3K8 MAP3K9 MAP7 MAPK10 MAPK13 MAPK1IP1L MAPK6 MAPT MARCHF3 MARCHF6 MARK2 MAST4 MATR3 MAZ MBD2 MBD5 MBNL2 MBOAT7 MBTPS1 MCF2 MCM3AP MCU MCUB MDGA2 MDM2 MDN1 MECP2 MED12L MED6 MEGF10 MEGF9 MEIS2 MERTK METAP1 METTL21A MGME1 MIB1 MICAL2 MICAL3 MICU1 MICU2 MICU3 MIF4GD MINK1 MINPP1 MKNK2 MLKL MLLT3 MLLT6 MLX MLXIP MLXIPL MMD MMRN1 MNDA MOB1B MOB4 MOBP MOG MORC3 MORF4L2 MOXD1 MPDZ MPND MPPE1 MPRIP MPZL1 MRAS MROH6 MROH8 MRPL1 MRPL18 MRPS18B MRTFB MS4A5 MS4A6A MSANTD1 MSH2 MSH3 MSL3 MSN MSR1 MT-CO3 MT-ND6 MTCL2 MTCP1 MTERF1 MTHFD1 MTMR1 MTMR2 MTMR8 MTR MTSS1 MTUS1 MTUS2 MXD1 MXRA7 MYADM MYEF2 MYH10 MYH9 MYLK3 MYO16 MYO18A MYO1D MYOF MYRF MYRIP MYT1L N4BP2L2 NAA16 NAA38 NAA50 NAALADL2 NALCN NALF1 NANP NAP1L5 NAV2 NBPF14 NCAM1 NCAM2 NCF2 NCKAP5 NCKAP5L NDE1 NDN NDRG1 NDRG4 NDUFA5 NDUFAF6 NDUFB1 NECAB1 NECAP2 NEDD4L NEFL NEFM NEGR1 NELL1 NELL2 NEXMIF NFASC NFAT5 NFATC3 NFIB NHLRC3 NHS NINJ2 NIPAL3 NIPBL NIPSNAP2 NKAIN2 NKD1 NKRF NKX6-2 NLGN1 NLK NLN NLRP3 NME9 NOL9 NOP58 NOS1AP NOTCH1 NPAS3 NPC1 NPEPL1 NRBP2 NRG1 NRG3 NRN1 NRXN1 NRXN3 NSUN5 NSUN7 NT5M NTM NTN5 NTPCR NTRK2 NUCB1 NUCKS1 NUCLEOLIN NUDC NUDT16L1 NUDT17 NUDT3 NUDT4 NUDT9 NUFIP2 NUMB NUP42 NUP43 NXF1 NXPE3 NXPH1 NXT2 OAS1 ODF2 OFD1 OGA OGT OLFM1 OLFM3 OMG OPA1 OPALIN OPCML ORAI2 ORMDL1 OSBP2 OSBPL3 OSER1 OSTF1 OTUD1 OTUD7A OTULIN OTULINL OXCT1 P2RY13 P4HA1 P4HTM PABPN1 PACS1 PACSIN2 PADI2 PAK1 PALM2AKAP2 PANX1 PAOX PAPOLA PARM1 PARN PARP8 PARVG PATZ1 PCBD2 PCBP1 PCBP3 PCDH10 PCDH17 PCDH7 PCDH9 PCLO PCP4 PCSK1N PCSK2 PCSK6 PCYOX1L PCYT2 PDCL PDE1A PDE1C PDE4B PDE4D PDE5A PDGFB PDIK1L PDS5A PDXDC1 PELI1 PEX11B PEX39 PEX5L PFKFB2 PFKFB3 PFN1 PGAM5 PGAP1 PGBD5 PGK1 PGM2L1 PGS1 PHACTR1 PHACTR2 PHACTR3 PHC2 PHF8 PHKA2 PHLPP1 PHLPP2 PHTF1 PHTF2 PHYH PHYHIPL PIAS2 PIAS4 PIEZO2 PIGL PIGU PIGX PIGZ PIK3R1 PIP4K2A PITPNB PKD2 PKDCC PKNOX1 PLAAT3 PLAT PLCB1 PLCD1 PLCL1 PLCL2 PLD5 PLD6 PLEK PLEKHB2 PLEKHH2 PLLP PLOD1 PLP1 PLPPR4 PLXNA2 PM20D2 PMPCB PMVK POLB POLM POLN POLR1B POLR1G POLR3G POMT1 PPA1 PPA2 PPARGC1B PPFIA2 PPIL4 PPM1E PPME1 PPP1CC PPP1R15A PPP1R16B PPP1R18 PPP1R21 PPP1R35 PPP1R3C PPP1R9A PPP1R9B PPP2CB PPP2R2B PPP3CB PRAM1 PRDX6 PRELID3A PREX2 PRICKLE1 PRIM2 PRKACB PRKAR1B PRKCB PRKCD PRKCE PRKCH PRKCQ PRKCSH PRKD2 PRMT3 PRMT9 PRNP PRPF40A PRR14 PRR5 PRR5L PRRC2B PRUNE2 PRXL2C PSMB4 PSMB9 PSMC3IP PSMD5 PSMG1 PSMG4 PSRC1 PTCHD4 PTGES3 PTGS1 PTPRA PTPRD PTPRK PTPRN2 PTPRO PTPRS PUDP PUS3 PXDC1 PXK QRICH2 QSOX1 R3HDM2 RAB11FIP4 RAB27A RAB39A RAB3A RAB3GAP1 RAB40B RAC1 RALGDS RALGPS2 RALYL RANBP3 RANGAP1 RAP1A RAP1GAP2 RAP2A RAPGEF5 RASGEF1B RASL10A RBAK-RBAKDN RBFOX1 RBFOX2 RBFOX3 RBM4 RBM4B RBPJ RCAN2 RCAN3 RCL1 RCN2 RDX RECK REDIC1 RELA RELL1 RETREG1 RETSAT REX1BD RFPL2 RFTN1 RFTN2 RFX1 RGL1 RGL3 RGS1 RGS18 RGS19 RGS6 RGS7 RHBDD1 RHEBL1 RHOBTB1 RHOU RIC8A RIMS2 RIPK2 RMC1 RNF111 RNF13 RNF144A RNF166 RNF169 RNF175 RNF180 RNF19B RNF214 RNF216 RNF220 ROBO1 ROBO2 ROMO1 RORA RPGRIP1 RPL36A-HNRNPH2 RPS27L RPS6KA1 RPS6KA2 RPS6KA5 RPS6KL1 RRAGD RRM2B RSBN1L RSL24D1 RSRC2 RSRP1 RTN4 RTN4RL1 RUBCNL RUVBL2 RYR2 S100A10 SAMHD1 SAMTOR SAP130 SAP25 SARAF SBNO2 SC5D SCAF11 SCAF4 SCAI SCAMP1 SCARB1 SCD5 SCG5 SCMH1 SCN1A SCN2A SCN8A SCRN1 SCRN2 SEC14L1 SEC22C SEC23IP SEC31B SECISBP2 SEH1L SEMA3C SEMA4C SEMA5A SEMA6A SENP1 SERGEF SERHL2 SERPINF1 SERPINF2 SERPINH1 SERPINI1 SESN3 SETD3 SETD5 SEZ6 SEZ6L2 SFPQ SFXN2 SGCB SGCE SGIP1 SGK1 SGSM1 SH2D3C SH3D19 SH3GL2 SH3GL3 SH3TC1 SH3TC2 SHC3 SHLD1 SHQ1 SHROOM4 SIAE SIGLEC10 SIGLEC8 SIN3A SINHCAF SIRPA SIRPB2 SIRT6 SKA2 SKIC8 SLA SLAIN1 SLBP SLC12A2 SLC12A4 SLC12A5 SLC12A7 SLC12A9 SLC22A14 SLC22A23 SLC24A2 SLC24A4 SLC25A12 SLC25A13 SLC25A19 SLC25A39 SLC25A4 SLC25A45 SLC25A53 SLC27A1 SLC31A2 SLC35F3 SLC37A1 SLC39A11 SLC43A1 SLC43A2 SLC44A1 SLC44A2 SLC44A5 SLC49A4 SLC4A10 SLC4A8 SLC51A SLC5A11 SLC5A9 SLC66A3 SLC6A1 SLC7A7 SLC9A6 SLC9A8 SLCO1A2 SLCO3A1 SMARCA1 SMG7 SMG9 SMIM12 SMURF2 SMYD4 SNAP23 SNAP25 SNCA SNCB SNCG SNRNP35 SNTG1 SNX1 SNX14 SNX2 SNX29 SNX3 SNX7 SOBP SOD2 SORBS2 SORL1 SOS1 SOX2 SPACDR SPARCL1 SPAST SPATA6 SPATA7 SPDYE3 SPECC1 SPECC1L SPEN SPG7 SPIN1 SPINDOC SPIRE1 SPNS1 SPOCK1 SPOCK3 SPOPL SPR SPRED2 SPRED3 SPTBN1 SPTBN5 SQLE SQOR SQSTM1 SRCAP SRCIN1 SRD5A3 SRGAP3 SRGN SRPK2 SRSF11 SSC4D SSH1 SSPN SSR1 SSR3 ST18 ST6GALNAC5 ST7 ST8SIA4 STAB1 STAP2 STARD9 STAT2 STAT5B STING1 STK24 STK32B STK38L STK39 STK4 STK40 STMN1 STMN2 STMN3 STN1 STS STXBP1 STXBP3 STXBP5L SUGCT SUGT1 SULT1A3 SUMF1 SUMF2 SUN2 SUSD1 SUV39H2 SV2A SVBP SWT1 SYN2 SYN3 SYNJ2 SYNPR SYT1 SYT16 SYT9 TACC1 TADA2A TAF11 TAF1B TAFA1 TAFA2 TAFA5 TAGLN3 TAMM41 TANC2 TANGO6 TANK TAOK3 TARBP1 TARS1 TARS2 TATDN3 TBC1D10A TBC1D16 TBC1D9 TBKBP1 TBL1XR1 TCAF1 TCEAL2 TCEAL9 TCF25 TCF7L2 TCP1 TCP11L1 TCTN1 TDRD3 TECPR2 TECR TENM2 TENT4B TENT5A TERF2IP TESK1 TET1 TEX14 TEX29 TF TFCP2L1 TFDP2 TFEC TFRC TGFA TGFB1 TGFBR2 THOC6 THRA TIMP1 TINF2 TK2 TLE3 TLR3 TM7SF3 TMC4 TMC7 TMCC1 TMED7-TICAM2 TMEFF2 TMEM121B TMEM129 TMEM130 TMEM131 TMEM132B TMEM132C TMEM132D TMEM144 TMEM150C TMEM154 TMEM176B TMEM178B TMEM18 TMEM220 TMEM230 TMEM243 TMEM267 TMEM39B TMEM62 TMEM79 TMEM86A TMEM87A TMEM97 TMPRSS9 TMT1A TMTC2 TMTC4 TMX4 TNFSF10 TNFSF13B TNFSF14 TNR TOGARAM1 TOP6BL TP53TG5 TPK1 TPM1 TPP1 TPP2 TPST1 TPST2 TPT1 TRA2A TRA2B TRAF2 TRAF5 TRAF6 TRAFD1 TRAK1 TRANK1 TRAPPC10 TRIB3 TRIM2 TRIM22 TRIM26 TRIM35 TRIM37 TRIM38 TRIM61 TRIM9 TRIO TRIT1 TRMT9B TRNT1 TRPC1 TRPC4AP TRPM3 TRPM4 TRPM7 TSPAN15 TSPAN5 TSPYL4 TTC12 TTC17 TTC28 TTC7B TTC8 TTLL7 TTYH1 TTYH2 TUBA1A TUBA1C TUBGCP2 TUBGCP5 TULP3 TUT7 TVP23B TWIST2 TXNDC11 TXNDC15 TXNDC16 TXNRD3 TYSND1 TYW3 UBC UBE2B UBE2D1 UBE2E2 UBE2H UBE2R2 UBE2Z UBE4A UBQLN1 UBR1 UBR2 UEVLD UFL1 UGT8 ULK2 UNC5B UNC5C UNC5D UNC80 UNC93B1 URI1 UROS USF3 USP20 USP21 USP22 USP4 USP45 USP46 USP49 USP54 USP6NL USPL1 UTP18 UTP23 UXT VARS2 VDAC1 VDAC3 VEZT VGLL4 VPS13B VPS13C VPS26B VPS41 VPS50 VPS51 VRK2 VSIR VSNL1 WAC WASF2 WBP2 WDFY2 WDR26 WFS1 WNT5A WNT5B WTAP WWC1 WWOX WWTR1 XPC XPNPEP3 XPO1 XXYLT1 XYLB YPEL1 YTHDC1 YTHDC2 YWHAE YWHAQ YY1 ZBTB1 ZBTB40 ZC2HC1A ZC3H11B ZC3H4 ZC3HAV1 ZCCHC10 ZCCHC24 ZDHHC11B ZDHHC19 ZFAND2A ZFAND4 ZFAT ZMAT3 ZMYND15 ZNF106 ZNF124 ZNF136 ZNF146 ZNF169 ZNF24 ZNF254 ZNF26 ZNF267 ZNF302 ZNF346 ZNF365 ZNF367 ZNF395 ZNF436 ZNF440 ZNF484 ZNF491 ZNF518A ZNF536 ZNF559-ZNF177 ZNF565 ZNF592 ZNF608 ZNF609 ZNF618 ZNF638 ZNF710 ZNF721 ZNF76 ZNF821 ZNF83 ZNHIT6 ZP3

Column: 41467_2023_37437_MOESM11_ESM.xlsx-Microglia_5_6-Unnamed_0
Caption: compared to all other cell states in the same cell type (Supplementary Datasets 7, **8**)  Supplementary Dataset 8
Genes (1537): ABCA2 ABCA6 ABCA8 ABCC8 ABCD2 ABHD12 ABHD17B ABHD3 ABHD8 ABI2 ABLIM1 ABLIM2 ABTB2 ACER3 ACOT11 ACSBG1 ACSS3 ACTN1 ACTN2 ACTN4 ACTR3C ACVR1C ADAM10 ADAM11 ADAM12 ADAM23 ADAMTS14 ADAMTS17 ADAMTS18 ADAMTSL1 ADAMTSL3 ADARB2 ADCY1 ADCY2 ADCY5 ADCY8 ADCY9 ADCYAP1R1 ADD2 ADGRA1 ADGRA3 ADGRB1 ADGRB3 ADGRL1 ADGRL2 ADGRL3 ADGRV1 ADIPOR2 ADRA1A ADSS2 AFF2 AFF3 AFMID AGAP1 AGBL4 AGFG2 AGMO AGPAT4 AGT AGTPBP1 AHCYL1 AHI1 AHNAK AIF1L AK4 AK5 AKAP12 AKAP6 ALCAM ALDH1A1 ALDH1L1 ALDH7A1 ALK AMER2 AMPH ANGPTL4 ANK1 ANK3 ANKIB1 ANKMY2 ANKRD18A ANKRD28 ANKRD29 ANKRD30BL ANKRD33B ANKS1B ANLN ANO3 ANO4 ANO5 ANTXR1 ANTXR2 ANXA4 ANXA6 AP3B2 APBB1IP APBB2 APC2 APLP1 AQP1 AQP4 ARAP2 ARFGEF3 ARHGAP1 ARHGAP10 ARHGAP21 ARHGAP23 ARHGAP32 ARHGAP39 ARHGAP42 ARHGAP44 ARHGEF12 ARHGEF17 ARHGEF2 ARHGEF26 ARHGEF37 ARHGEF4 ARID4B ARK2C ARPP21 ASIC2 ASPA ASPH ASTN1 ASTN2 ATCAY ATG13 ATG4C ATM ATP10B ATP11A ATP13A4 ATP1A2 ATP1B1 ATP2B1 ATP2B2 ATP2C1 ATP8A1 ATP8A2 ATRNL1 B3GAT1 B3GAT2 BAALC BACH2 BAIAP2 BAIAP3 BBS2 BCAS1 BCL11A BCR BICC1 BICDL1 BIN1 BLTP3B BMPER BMPR1B BMPR2 BOC BOK BRINP1 BRINP2 BRINP3 BRMS1L BRSK2 BSG BSN BTBD3 C10orf90 C12orf76 C1QTNF4 C1orf21 C21orf91 C8orf34 CA10 CA2 CABLES1 CABP1 CACHD1 CACNA1B CACNA1C CACNA1D CACNA1E CACNA2D3 CACNB2 CACNB4 CACNG2 CACNG3 CACNG8 CADM2 CADM3 CADPS CADPS2 CALD1 CAMK1D CAMK2A CAMK2B CAMK2G CAMK4 CAP2 CARMIL1 CARNS1 CBLN2 CBR1 CBX5 CCBE1 CCDC122 CCDC171 CCDC200 CCDC3 CCDC85A CCDC88A CCK CCM2 CCP110 CCSER1 CD163L1 CD22 CD44 CD9 CDC14A CDC14B CDC42BPA CDC42EP1 CDH10 CDH12 CDH13 CDH18 CDH19 CDH2 CDH20 CDH22 CDH4 CDH6 CDH7 CDH9 CDHR3 CDK14 CDK18 CDK19 CDK6 CDKL1 CDON CDYL2 CELF2 CELF4 CELF5 CEP112 CEP43 CEP97 CERCAM CERS6 CES4A CFAP221 CFAP299 CFAP46 CFAP54 CHADL CHD5 CHD7 CHL1 CHN1 CHRM2 CHRM3 CHRM5 CHST3 CHSY3 CIT CLASP2 CLDND1 CLIC4 CLIP1 CLMN CLSTN2 CLSTN3 CLU CLVS1 CLVS2 CMYA5 CNDP1 CNKSR2 CNKSR3 CNN3 CNNM1 CNP CNR1 CNTN1 CNTN2 CNTN3 CNTN4 CNTN5 CNTNAP2 CNTNAP3B CNTNAP4 CNTNAP5 COBL COBLL1 COL11A1 COL12A1 COL19A1 COL21A1 COL24A1 COL4A2 COL4A5 COL5A3 COLGALT2 CORO2B CPE CPEB1 CPLX2 CPM CPNE2 CPNE4 CPNE5 CPOX CPQ CRACD CREB5 CRIP2 CRISPLD1 CRMP1 CRPPA CRTC1 CRTC3 CSMD1 CSMD3 CSRNP3 CTDSPL CTNNA1 CTNNA2 CTNNA3 CTNND2 CUEDC1 CUL9 CUX2 CYCS CYP2J2 CYP46A1 CYTH3 DAAM1 DAAM2 DAB1 DACH1 DAPK1 DAPK2 DCC DCHS2 DCLK1 DCLK2 DCX DDAH1 DDX17 DEAF1 DGKB DGKG DGKI DGKZ DICER1 DIP2B DIP2C DIPK1A DIPK1C DIPK2B DIXDC1 DKK3 DLC1 DLG1 DLG2 DLG4 DLGAP1 DLGAP2 DLGAP3 DLGAP4 DMTF1 DMTN DNAAF11 DNAH7 DNAJC6 DNM1 DNM3 DOCK1 DOCK10 DOCK5 DOCK9 DOK5 DOK6 DPP10 DPP6 DPY19L2 DPYD DPYS DPYSL3 DPYSL5 DRC11 DSCAM DSCAML1 DSEL DST DTNA DUSP8 DYNC1I1 DYNC2H1 DYSF DZIP1 EDIL3 EDNRB EEIG1 EFEMP1 EFHD1 EFNA5 EGF EGFR EHBP1 ELAPOR1 ELAPOR2 ELAVL2 ELAVL3 ELAVL4 ELL2 ELMO1 ELMOD1 ELOVL7 EML6 ENHO ENOSF1 ENOX1 ENOX2 ENPP2 ENPP6 ENSA ENTREP1 ENTREP2 EPB41 EPB41L4B EPHA4 EPHA5 EPHA6 EPHA7 EPHB1 EPHB6 EPN2 ERBB3 ERBB4 ERBIN ERC2 ERICH1 ERMN ESYT3 ETNPPL EVA1C EXOC6B EXTL1 F3 FA2H FAAH2 FAF1 FAM107A FAM107B FAM124A FAM135B FAM13C FAM184A FAM222A FAM78B FAR1 FARP1 FASTKD2 FAT3 FAXDC2 FBXL16 FBXL7 FBXO16 FEZ1 FGD6 FGF1 FGF12 FGF13 FGF14 FGF2 FGFR2 FGFR3 FHL1 FHOD3 FKBP5 FLRT2 FMN2 FMNL2 FNBP1 FNDC3A FOCAD FOLH1 FOXG1 FOXN2 FRAS1 FRK FRMD4B FRMD5 FRMD6 FRMPD4 FRRS1L FRY FRYL FSTL1 FSTL4 FSTL5 FUT8 FUT9 FXYD7 FYN GAB1 GABBR1 GABBR2 GABRA1 GABRA2 GABRA4 GABRB1 GABRB2 GABRB3 GABRG1 GABRG2 GABRG3 GAD1 GAD2 GAL3ST1 GALNT11 GALNT14 GALNT17 GALNT18 GALNT6 GALNT9 GALNTL6 GAS2L1 GDA GFAP GFOD1 GHR GIT1 GLCCI1 GLI2 GLI3 GLIS1 GLIS3 GLRB GLTP GNA14 GNAI1 GNAL GNAO1 GNAS GNB5 GNG12 GOLGA4 GOLIM4 GPBP1L1 GPC5 GPC6 GPLD1 GPM6A GPM6B GPR158 GPR176 GPR180 GPR37 GPRC5B GPSM2 GRAMD1C GRB10 GRB2 GREB1L GREM1 GRIA1 GRIA2 GRIA3 GRIA4 GRID1 GRIK1 GRIK2 GRIK3 GRIK5 GRIN1 GRIN2A GRIN2B GRIN3A GRIP1 GRM1 GRM3 GRM5 GRM7 GRM8 GSG1L GSN GSTO2 GTF2IRD2B GUCY1A2 GULP1 GXYLT2 H2AC6 HACD1 HAPLN2 HBS1L HCN1 HECW1 HEPACAM HHIP HIF3A HIP1 HIPK2 HLF HMGCLL1 HPCAL4 HPSE2 HS3ST2 HS3ST5 HS6ST2 HS6ST3 HSPA12A HSPA2 HSPA4L HSPB8 HTR1E HTR2A HUNK HYCC1 ICA1L ID2 IGFBP7 IGSF11 IKZF2 IL1RAPL1 IL1RAPL2 INF2 INPP1 INPP4B INSR IP6K3 IPO13 IQCE IQCJ-SCHIP1 IQGAP1 IQSEC3 IRAG1 ITCH ITGA2 ITGA7 ITGA8 JAKMIP1 JAKMIP3 JAM2 JAM3 JPH1 JPH3 JPH4 KALRN KAT6B KAZN KCNA2 KCNB1 KCNB2 KCNC1 KCNC2 KCND2 KCND3 KCNH1 KCNH3 KCNH5 KCNH7 KCNH8 KCNIP2 KCNIP4 KCNJ3 KCNJ5 KCNJ6 KCNMA1 KCNMB4 KCNN2 KCNN3 KCNQ2 KCNQ5 KCNT1 KCNT2 KCTD1 KCTD16 KDM6A KHDRBS2 KIAA0319 KIAA0825 KIAA1217 KIAA1549 KIAA1549L KIAA1671 KIAA1755 KIF13B KIF19 KIF1B KIF5A KIF6 KIRREL3 KIZ KLF12 KLF9 KLHL29 KLHL3 KLHL32 KLHL4 KLHL7 KMT5C KNDC1 KNOP1 KSR2 L3MBTL4 LAMA1 LAMA2 LAMA4 LAMC1 LAMP2 LANCL1 LARGE1 LARP6 LDB2 LDB3 LDLRAP1 LGI1 LGR5 LHFPL3 LHFPL4 LHFPL6 LHX2 LIMCH1 LIN7A LINGO2 LIPA LMNTD1 LMO3 LMTK1 LMTK2 LNX1 LONRF2 LPAR1 LPGAT1 LRFN2 LRFN5 LRP1B LRP2 LRP6 LRRC1 LRRC3B LRRC4 LRRC4C LRRC63 LRRC7 LRRN2 LRRN3 LRRTM3 LRRTM4 LSAMP LSS LUZP2 LY6H MACROD2 MAG MAGEC3 MAGI2 MAGI3 MAL MAL2 MAN2A1 MAOB MAP2 MAP3K1 MAP3K5 MAP4K4 MAP4K5 MAP6 MAP7 MAP7D2 MAP9 MAPK10 MAPK4 MAPK8IP2 MAPT MARCHF1 MARCHF11 MARCHF4 MARK1 MAST1 MAST4 MBOAT2 MBP MCAM MCC MCTP1 MDGA2 MDH1 ME1 ME3 MED12L MED4 MEGF10 MEGF11 MEIS1 MET METTL24 MFAP3L MFSD6 MGAT4C MGAT5B MGLL MGST1 MICAL2 MICALL1 MID1IP1 MKRN3 MLF2 MLIP MLLT3 MMD2 MMP16 MMS22L MOB3B MOBP MOG MOK MON2 MPHOSPH9 MPP7 MPPED2 MRAS MRTFB MSRA MSRB3 MT-ATP6 MT-CO1 MT-CO2 MT-CO3 MT-ND1 MT-ND4 MT1E MT1M MT1X MT2A MTA3 MTARC1 MTMR2 MTSS2 MTUS1 MTUS2 MVB12B MXI1 MYH10 MYO16 MYO1D MYO6 MYRF MYRIP MYT1L N4BP2L2 NALCN NALF1 NASP NAV2 NAV3 NBEA NCALD NCAM1 NCAM2 NCAN NCDN NCKAP1 NCKAP5 NCOA7 NCS1 NDE1 NDRG1 NDRG4 NDST3 NEBL NEGR1 NEK7 NELL1 NELL2 NEO1 NETO1 NEURL1 NEXMIF NFASC NFE2L1 NFE2L2 NFIB NGEF NHS NHSL3 NINJ2 NIPAL2 NKAIN2 NKAIN3 NKIRAS1 NKTR NKX6-2 NLGN4X NME5 NMNAT2 NMRAL1 NOL4 NPAS2 NPC1 NPTX1 NPTX2 NR2F1 NR3C2 NRBP2 NRCAM NRDC NREP NRG1 NRG2 NRG3 NRGN NRSN1 NRXN1 NRXN2 NRXN3 NSF NSG2 NT5DC1 NTN4 NTNG1 NTRK2 NTRK3 NWD1 NWD2 NXPE3 NXPH1 NYAP2 OLFM1 OLFM2 OLFM3 OPALIN OPCML OPHN1 OSBPL10 OSBPL6 OTUD7A OTUD7B P2RX7 PAAF1 PACRG PACS2 PACSIN1 PAIP2B PAK3 PAK5 PALLD PALM PALM2AKAP2 PAM PAMR1 PARD3 PARM1 PARVA PATJ PAX6 PBX1 PCDH11X PCDH15 PCDH7 PCDH9 PCLO PCSK1N PCSK2 PCSK6 PCYT1B PDE10A PDE1C PDE2A PDE3A PDE4B PDE4D PDE4DIP PDE6B PDE7A PDE7B PDE8A PDZD2 PDZD4 PDZRN3 PDZRN4 PEX5L PEX7 PFKP PHACTR1 PHACTR3 PHC2 PHLDA3 PHLDB1 PHLPP1 PHTF1 PHYHD1 PHYHIP PI16 PICALM PID1 PIEZO2 PIK3C2B PIP4K2A PITPNC1 PITPNM2 PITPNM3 PKIA PKIG PKNOX2 PKP4 PLA2G4C PLAAT3 PLCB1 PLCB4 PLCE1 PLCH1 PLCL1 PLCXD3 PLD1 PLD5 PLEKHA5 PLEKHA6 PLEKHG3 PLEKHH1 PLIN3 PLLP PLOD2 PLP1 PLPPR1 PLPPR4 PLPPR5 PLSCR4 PLXNA2 PLXNA4 PMP22 PNMA2 POLR2F POU6F2 PPA1 PPARGC1A PPFIA2 PPIL6 PPIP5K2 PPM1B PPM1E PPM1H PPM1L PPP1R13B PPP1R16B PPP1R21 PPP2R2A PPP2R2B PPP2R2C PPP2R3A PPP3CA PPP4R2 PPP4R4 PPRC1 PRB2 PRDM16 PRDM5 PREX1 PRICKLE1 PRICKLE2 PRIMA1 PRKAA2 PRKAR1B PRKAR2B PRKCQ PRKCSH PRKD1 PRKG1 PRKG2 PRMT8 PRR16 PRR18 PRR5L PRRX1 PRUNE2 PSD PSD2 PSEN1 PSME4 PTBP2 PTCHD1 PTK2 PTPN13 PTPN4 PTPN5 PTPRB PTPRJ PTPRK PTPRN PTPRN2 PTPRO PTPRR PTPRT PTPRZ1 PURG PXK PXYLP1 QDPR QKI R3HDM1 RAB15 RAB27B RAB30 RAB37 RAB3C RAB40B RALYL RANBP17 RANBP3L RAP1GAP RAPGEF4 RAPGEF5 RARB RASGRF2 RASGRP1 RAVER2 RBFOX1 RBFOX2 RBFOX3 RBMS3 RDX REEP1 REEP2 REL RENBP REPS1 RERG RETREG1 REV3L RFTN2 RFX4 RGCC RGMA RGS12 RGS17 RGS20 RGS6 RGS7 RGS7BP RGS9 RHOJ RHOU RIMBP2 RIMS1 RIMS2 RIPOR2 RIT2 RNF111 RNF13 RNF130 RNF144A RNF180 RNF20 RNF220 ROBO2 RORA RORB RPGRIP1L RPH3A RPS6KA2 RSPO2 RTKN RTN1 RTN4 RTN4RL1 RUNDC3B RUNX1T1 RUSC1 RXFP1 RYBP RYR2 RYR3 SAMD4B SAMD5 SATB2 SCARA3 SCD SCD5 SCG3 SCMH1 SCN1A SCN2A SCN3A SCN3B SCN8A SCN9A SDC3 SDC4 SEC14L5 SEC23IP SECISBP2L SEL1L3 SELENOP SEMA3B SEMA3C SEMA3D SEMA3E SEMA4D SEMA6A SEPTIN11 SEPTIN7 SEPTIN8 SERPINE2 SETBP1 SEZ6L SFXN5 SGCZ SGK1 SGK3 SGMS1 SGSM1 SH3BGRL2 SH3BP4 SH3D19 SH3GL2 SH3GL3 SH3TC2 SHANK2 SHC3 SHC4 SHISA6 SHISA9 SHROOM2 SHROOM3 SHROOM4 SHTN1 SIDT1 SIK2 SIK3 SIMC1 SLAIN1 SLC11A2 SLC12A2 SLC12A5 SLC12A9 SLC13A3 SLC14A1 SLC16A9 SLC1A2 SLC22A10 SLC22A15 SLC22A23 SLC24A2 SLC24A3 SLC25A12 SLC25A13 SLC25A18 SLC2A13 SLC31A2 SLC35F1 SLC35F3 SLC38A1 SLC38A2 SLC39A11 SLC39A12 SLC41A2 SLC44A1 SLC44A5 SLC4A10 SLC4A4 SLC5A11 SLC6A11 SLC6A7 SLC7A11 SLC7A2 SLC7A5 SLC9B2 SLCO1A2 SLCO2B1 SLCO3A1 SLF2 SLIT1 SLIT2 SLIT3 SLITRK5 SMAD1 SNAP25 SNAP91 SNAPC4 SNCB SNED1 SNPH SNRPN SNTG1 SNX1 SNX27 SORBS1 SORBS2 SORCS1 SORCS2 SORCS3 SORT1 SOS1 SOX10 SOX2 SOX5 SOX6 SOX8 SPAG16 SPARCL1 SPART SPATA6 SPATA6L SPEF2 SPIRE1 SPOCK1 SPOCK2 SPOCK3 SPON1 SPP1 SPTAN1 SPTB SPTBN4 SRCIN1 SRRM3 SRRM4 SSH2 SSX2IP ST18 ST6GAL2 ST6GALNAC5 ST7 ST8SIA1 ST8SIA3 ST8SIA5 STAM STARD9 STAT4 STEAP2 STK33 STK39 STMN3 STOX1 STRN STXBP1 STXBP3 STXBP5 STXBP5L SUN2 SUSD4 SV2A SV2B SVEP1 SVIP SVOP SYBU SYN2 SYN3 SYNE1 SYNGR1 SYNJ2 SYNPO SYNPO2 SYNPR SYP SYT1 SYT12 SYT14 SYT16 SYT7 SYT9 TACC2 TAFA1 TAFA2 TAFA4 TAGLN3 TARS3 TBKBP1 TBXAS1 TCF12 TCF7L1 TCOF1 TCP11L2 TECPR2 TENM1 TENM2 TENM3 TF TFEB TGFB2 TGFBR3 THRB THSD7A THUMPD1 THY1 TIMP3 TJP1 TLE4 TLL1 TMC7 TMCC2 TMEFF2 TMEM108 TMEM120B TMEM130 TMEM132A TMEM132B TMEM132C TMEM132D TMEM144 TMEM151A TMEM165 TMEM178A TMEM178B TMEM232 TMEM235 TMEM266 TMEM38A TMEM63A TMEM98 TMPRSS5 TMTC1 TMTC2 TMTC4 TNC TNIK TNR TNRC6A TNRC6C TOP6BL TOX TOX2 TP53TG5 TPD52L1 TPM1 TRAF3 TRHDE TRIM2 TRIM9 TRIO TRMT9B TRPC4 TRPC4AP TRPM3 TRPM6 TSC22D1 TSHZ2 TSPAN15 TSPAN7 TSPYL1 TTC39C TTLL12 TTLL7 TTN TTYH2 TUBA1A TUBB2B TUBB4A TULP4 TUSC3 UACA UBE2QL1 UBE4B UGT8 UHRF2 UNC13A UNC13C UNC5A UNC5C UNC5D UNC79 UNC80 UPP2 USP31 USP32 USP43 USP54 UXS1 VAV3 VCAN VPS13A VPS37B VRK2 VSNL1 VSTM2A VWC2 VWC2L WASF1 WDFY3 WDR20 WDR49 WHRN WIPF1 WLS WNK1 WNK2 WWC1 WWOX WWP1 XKR4 XKR6 XPA YAF2 YAP1 YPEL2 ZBED5 ZBTB16 ZBTB20 ZBTB7C ZCCHC24 ZDHHC11B ZDHHC20 ZDHHC9 ZEB1 ZEB2 ZFAND2B ZFHX4 ZFP36L2 ZFPM2 ZFR2 ZFYVE28 ZFYVE9 ZHX2 ZMAT4 ZNF146 ZNF189 ZNF208 ZNF32 ZNF365 ZNF385B ZNF385D ZNF423 ZNF536 ZNF638 ZNF652 ZNF704 ZNF708 ZNF804B ZNF808 ZNF98 ZNRF3 ZSCAN31 ZYX
